Paper: PMC6953433
Gene lists read by software from the paper's tables and supplementary files (Rummagene). Names were converted to human gene symbols, whatever the organism studied; row order is not kept.

Column: main.nxml--Gene_Name
Caption: or highly enriched in the GFP-SteE samples from three independent repeats are shown in **Table 1**  Putative SteE Interaction Partners Identified by Mass SpectrometryHSPA1LGSK3αGSK3βHSPH1HSPA4LGRPEL1BAG5WDR54HSPA1AHSPA8HSPA5HSPA9HSPA4STUB1BAG2
Genes (13): HSPA4, HSPH1, GRPEL1, HSPA9, WDR54, BAG5, HSPA1A, HSPA5, HSPA8, HSPA1L, STUB1, BAG2, HSPA4L
